Paper: PMC12220612
Source: Rummagene, which extracts columns of genes from supplementary tables. Genes are given as human symbols even where the study used another organism, and not in the table's order.

Column: 13020_2025_Article_1159.nxml-Table_2-Targets
Genes (5): PTPRC TNF PPARG MMP9 JUN
